Source: Rummagene, which extracts columns of genes from supplementary tables. Genes are given as human symbols even where the study used another organism, and not in the table's order.

Genes (678): AAAS, ABCE1, ABCF2, ACLY, ACTL6A, ACTR3B, ADNP2, ADSL, AIRIM, ALYREF, ANKRD13B, ANLN, ANP32E, APEX1, ARHGAP11A, ARHGAP19, ARHGEF39, ARL6IP6, ARMC1, ASF1B, ASPM, ATAD2, ATAD3A, ATAD5, ATP23, ATP5F1A, ATP6V1E2, AUNIP, AURKA, AURKB, BCL2L12, BCL7A, BIRC5, BLM, BLMH, BOLA3, BRCA1, BRCA2, BRIP1, BUB1, BUB1B, BUB3, C17orf75, C18orf21, C18orf54, C1QBP, C21orf58, C4orf46, CACYBP, CAD, CBX1, CBX3, CCDC138, CCDC15, CCDC43, CCDC77, CCDC86, CCNA2, CCNB1, CCNB2, CCNE2, CCNF, CCSAP, CCT2, CCT4, CCT5, CCT6A, CCT7, CCT8, CDC123, CDC20, CDC25A, CDC25C, CDC45, CDC6, CDC7, CDCA2, CDCA3, CDCA4, CDCA5, CDCA8, CDK1, CDK2, CDK4, CDKN3, CDT1, CENPA, CENPE, CENPF, CENPH, CENPI, CENPK, CENPL, CENPM, CENPN, CENPO, CENPQ, CENPU, CENPW, CEP128, CEP152, CEP55, CEP78, CEP85, CHAC2, CHAF1A, CHAF1B, CHEK1, CHEK2, CHERP, CHTF18, CIP2A, CIT, CKAP2, CKAP2L, CKAP5, CKS1B, CKS2, CLSPN, CMSS1, CNOT9, COASY, COIL, COLGALT1, COPS3, CPSF3, CSE1L, CSTF2, CTPS1, DARS2, DAZAP1, DBF4, DBF4B, DCLRE1B, DDIAS, DDN, DDX1, DDX20, DDX56, DEK, DENR, DEPDC1, DEPDC1B, DEPDC4, DHFR, DHRS13, DHX33, DHX37, DHX57, DHX9, DIAPH3, DKC1, DLGAP5, DMC1, DNA2, DNAAF2, DNAJC9, DNMT1, DNMT3B, DONSON, DPH2, DPH6, DRG1, DSCC1, DSN1, DTL, DTYMK, DUT, DVL2, E2F1, E2F2, E2F6, E2F7, ECE2, ECT2, EFTUD2, EIF2AK4, EIF3B, ELAC1, ELAVL1, EME1, EPOP, ERAL1, ERCC6L, ERH, ERI3, ERVMER34-1, ESCO2, ESPL1, EWSR1, EXO1, EXOSC2, EXOSC9, EZH2, FAM111B, FAM161A, FANCA, FANCB, FANCC, FANCD2, FANCG, FANCI, FANCM, FBL, FBXO45, FBXO5, FECH, FEN1, FIGNL1, FIRRM, FOXM1, FOXRED2, G2E3, GAR1, GART, GATC, GCFC2, GEMIN2, GEN1, GGCT, GGH, GINS1, GINS2, GINS3, GINS4, GIT1, GLE1, GMNN, GMPS, GPN1, GPN3, GSTCD, GTF2H3, GTF3C2, GTSE1, H2AX, H2AZ1, H2AZ2, H2BC13, HASPIN, HAT1, HAUS1, HAUS2, HAUS4, HAUS6, HAUS8, HELLS, HJURP, HMGB2, HMGB3, HMGN2, HMMR, HNRNPA2B1, HNRNPC, HNRNPL, HNRNPM, HNRNPR, HNRNPU, HNRNPUL1, HPRT1, HROB, HYLS1, IER3IP1, IFT56, ILF2, ILF3, IMMT, INCENP, INTS13, INTS7, IPO9, KANSL2, KDM1A, KHDRBS1, KHSRP, KIF11, KIF14, KIF15, KIF18A, KIF18B, KIF20A, KIF20B, KIF22, KIF23, KIF24, KIF2C, KIF4A, KIFC1, KNL1, KNSTRN, KNTC1, KPNA2, KPNB1, LAS1L, LCLAT1, LCTL, LIG1, LIN9, LMNB1, LMNB2, LRR1, LSM12, LSM4, LSM5, MAD2L1, MAK16, MASTL, MAZ, MBD3, MCM10, MCM2, MCM3, MCM4, MCM5, MCM6, MCM7, MCM8, MCMBP, MDH1, MELK, MEN1, METAP2, MEX3C, MGME1, MIS18A, MKI67, MMS22L, MND1, MORC2, MPLKIP, MRM2, MRPL19, MRPS16, MRPS23, MRTO4, MSH2, MSH6, MTBP, MTFR2, MTHFD1, MTIF2, MYBBP1A, MYBL2, NABP2, NACC1, NAE1, NARS1, NASP, NCAPD2, NCAPD3, NCAPG, NCAPG2, NCAPH, NDC1, NDC80, NEDD1, NEIL3, NEK2, NEMP1, NETO2, NF2, NIF3L1, NIPSNAP1, NLE1, NLN, NME1, NMT1, NOC2L, NOL10, NOL11, NOLC1, NONO, NRDC, NRM, NSD2, NSL1, NUCLEOLIN, NUDCD1, NUDT1, NUF2, NUP107, NUP133, NUP188, NUP205, NUP37, NUP88, NUP93, NUSAP1, ODC1, OIP5, ORC1, ORC5, ORC6, OTX1, PA2G4, PAICS, PAK1IP1, PARP1, PARP2, PARPBP, PAXIP1, PBK, PCGF6, PCLAF, PCNA, PELP1, PES1, PFAS, PFKM, PGAM5, PHF5A, PIAS2, PIF1, PIGW, PIMREG, PKMYT1, PLK1, PLK4, PMS2, PNO1, PNPT1, POLA1, POLA2, POLD1, POLD2, POLDIP2, POLE, POLE2, POLE3, POLQ, POLR1A, POLR1G, POLR2D, POLR2E, POP1, POP7, PPAT, PPIL1, PPM1G, PRC1, PRELID3A, PRIM1, PRIM2, PRIMPOL, PRKDC, PRMT1, PRMT3, PRMT5, PRPF19, PRPF4, PRPS1, PRPSAP2, PRR11, PSMA4, PSMB2, PSMB6, PSMC2, PSMC3, PSMC3IP, PSMD11, PSMD12, PSMD14, PSMD2, PSMD3, PSME3, PSPH, PSRC1, PTBP1, PTDSS1, PTGES3, PTTG1, PUS7, PWP1, R3HDM1, RACGAP1, RAD21, RAD51, RAD51AP1, RAD51C, RAD54B, RAD54L, RAN, RANBP1, RANGAP1, RAVER1, RBL1, RBM14, RBMX, RCC1, RCC2, RCCD1, RCN2, RECQL4, REXO5, RFC2, RFC3, RFC4, RFC5, RFWD3, RHNO1, RIOK1, RIOX1, RMI1, RMI2, RNASEH2A, RNF138, RNF26, RPA1, RPAP3, RPP40, RPRD1A, RPUSD2, RRM1, RRM2, RTTN, RUMY1, RUMY2, RUMY4, RUVBL1, SAAL1, SAE1, SAFB, SAMD1, SASS6, SEH1L, SELENOI, SENP1, SENP3, SEPHS1, SET, SF3A1, SF3A3, SF3B2, SFPQ, SGO1, SGO2, SHCBP1, SHMT2, SIGMAR1, SKA2, SKA3, SKP2, SLC16A1, SLC25A17, SLC39A6, SLC4A1AP, SLF1, SMAD2, SMARCB1, SMARCD1, SMC2, SMC4, SMC6, SMIM45, SMPD4, SMYD2, SMYD5, SNRNP40, SNRPA, SNRPD1, SNRPD3, SNRPE, SNRPG, SPAG5, SPAST, SPC24, SPC25, SPDL1, SPINDOC, SRSF1, SRSF3, SRSF9, SSRP1, SSX2IP, STIP1, STMN1, SUPT16H, SUV39H1, SUV39H2, SUZ12, TACC3, TAF4B, TAF5, TBC1D31, TCF19, TCF3, TCOF1, TCP1, TDG, TDP1, TEDC2, TEX10, TFAM, TFAP4, TFDP1, TGS1, THOC5, THOP1, TICRR, TIMELESS, TIMM21, TIPIN, TK1, TMEM201, TMEM209, TMEM69, TMPO, TOMM40, TONSL, TOP2A, TOPBP1, TPGS2, TPRKB, TPX2, TRAIP, TRIM28, TRIM37, TRIM59, TRIP13, TRMT61B, TROAP, TRUB1, TSR1, TTC27, TTF2, TTI2, TTK, TTL, TUBA1B, TUBB, TUBG1, TUBGCP4, TXNL1, TYMS, UBA2, UBE2C, UBE2N, UBE2S, UBE2T, UBTF, UBXN2A, UHRF1, UNG, USP1, USP14, USP39, UTP11, UTP18, UTP6, VBP1, VMA21, VRK1, WBP11, WDCP, WDHD1, WDR12, WDR3, WDR43, WDR5, WDR62, WDR76, WRAP53, XPO1, XPO7, XPOT, XRCC2, XRCC6, XTBD1, YBX1, YEATS4, YWHAE, ZFP64, ZGRF1, ZNF236, ZNF367, ZNF74, ZWILCH, ZWINT
Column: 12885_2024_13257_MOESM12_ESM.xlsx-Sheet1-Co-expressed_genes

Genes (380): ACTL6A, ACTR6, AKR1B1, ALG10, ANLN, ARL6IP6, ASB3, ASF1B, ASPM, ATAD2, ATAD5, ATP23, AUNIP, AURKB, B4GALNT1, BANF1, BBS10, BIRC5, BOD1, BOLA3, BRCA1, BRIP1, BRMS1L, BTF3L4, BUB1B, C12orf60, C17orf75, C18orf54, C4orf46, CBFB, CBX1, CBX3, CCDC43, CCDC77, CCNA2, CCNB1, CCNB2, CCNF, CDC20, CDC27, CDC45, CDC6, CDC7, CDCA3, CDCA4, CDCA5, CDK1, CDK2, CDKN2C, CDKN3, CDT1, CENPA, CENPE, CENPF, CENPH, CENPI, CENPK, CENPL, CENPM, CENPN, CENPQ, CENPW, CEP152, CEP19, CEP20, CEP41, CEP55, CETN3, CFAP20, CHAF1A, CHAF1B, CHEK1, CHRAC1, CHST14, CIBAR1, CIP2A, CIT, CKAP2L, CKS1B, CKS2, CLSPN, CNIH4, COIL, COMMD2, COPS3, COPS8, CRIPT, DARS1, DBF4B, DDIAS, DEK, DENR, DEPDC1, DEPDC1B, DEPDC4, DHFR, DLGAP5, DNAJC19, DNMT1, DTL, DUS4L, DUT, DVL2, E2F7, ELAVL1, ELP4, EME1, ERCC6L, ERGIC2, ERH, ETAA1, EXO1, EXTL2, FAM161A, FAM234B, FANCM, FBXO5, FEN1, FIGNL1, FKBP3, FOXM1, FXR1, G2E3, GABPB1, GEMIN2, GGH, GINS1, GINS2, GINS3, GMNN, GMPS, GPN3, GPR19, GTSE1, H2AC11, H2AC16, H2AX, H2AZ1, HAT1, HAUS1, HAUS8, HDIP1, HEATR6, HELLS, HIRIP3, HMGB2, HMGB3, HMGN2, HMMR, HNRNPC, HPRT1, HROB, IFT25, IFT80, IKBIP, ISY1, KHDRBS1, KIF11, KIF14, KIF18A, KIF18B, KIF20A, KIF22, KIF23, KIF2C, KIF4A, KNSTRN, KNTC1, KPNA2, KREMEN2, LHX2, LIN52, LMAN2L, LMLN, LMNB1, LRR1, LSM5, LSM6, MAD2L1, MAGEF1, MAGOHB, MCM10, MCM2, MCM4, MCM5, MCM6, MCM7, MED27, MED30, MELK, MEN1, METAP2, MGME1, MKS1, MMS22L, MNAT1, MND1, MPLKIP, MPP4, MRPL18, MRPL47, MRPL51, MRPS23, MSANTD3, MSH6, MTBP, MTFR2, MTHFD1, MTNAP1, NAE1, NAP1L1, NCAPD2, NCAPG, NCAPH, NCBP2AS2, NDC80, NDUFA12, NEDD1, NEIL3, NEK2, NEMP1, NFYB, NMT1, NRM, NSL1, NUDT1, NUF2, NUP107, NUP37, NUP93, NUSAP1, OIP5, ORC1, ORC6, PAICS, PAIP2, PAK2, PARP2, PARPBP, PBK, PCGF6, PCLAF, PCNA, PDCL, PFN2, PHF19, PHTF2, PIGX, PIMREG, PKMYT1, PLK1, PLK4, PLOD2, POC5, POGLUT2, POLA2, POLE2, POLE3, POLQ, PRC1, PRIM1, PRIM2, PRPSAP2, PRR11, PSMB1, PSMB6, PSMC2, PSMC3IP, PSMC5, PSMD10, PSMD11, PSMD12, PSRC1, PTGES3, PTMS, PTTG1, RACGAP1, RAD51, RAD51AP1, RAD51C, RAD54B, RANBP1, RBL1, RFC2, RFC4, RFC5, RFWD3, RHNO1, RMI1, RMI2, RNASEH2A, RNF168, RPA1, RPA3, RPAP3, RPL26L1, RPL39L, RRM1, RRM2, RSRC1, RUMY1, RUMY2, SAMD1, SASS6, SCPEP1, SEM1, SET, SGO2, SHCBP1, SKA1, SLF1, SMARCD1, SMC2, SMC4, SMIM10L1, SNAPC1, SNF8, SNRPF, SNRPG, SPAG5, SPC24, SPC25, SPDL1, SPINDOC, SRSF1, STMN1, SUMO2, TACO1, TCF19, TCOF1, TEDC2, TFAP4, THOC3, THOC6, TICRR, TIMELESS, TIPIN, TK1, TLK2, TMEM107, TMTC3, TMX1, TOP2A, TPRKB, TPST1, TPX2, TRA2B, TRIM37, TRIM59, TRIP13, TRMT112, TROAP, TTC5, TTK, TUBB, TYMS, UBE2C, UBE2N, UBE2S, UBE2T, UBE2V2, UBR7, UHRF1, UNG, VBP1, VEZT, VMA21, VRK1, WDHD1, WDR53, WDR54, WDR76, XRCC2, XTBD1, XXYLT1, YEATS2, YWHAE, ZBED8, ZFP1, ZNF367
Column: 12885_2024_13257_MOESM12_ESM.xlsx-Sheet1-Unnamed_1

Genes (676): AAAS, ABCB10, ABCE1, ABITRAM, ACBD7, ACP1, ACTL6A, AHCY, AIFM1, AIMP2, ALG5, ALG6, ALG8, ANLN, ANP32A, ANP32B, ANP32E, AP1S1, APOO, ARHGAP11A, ARHGEF39, ASF1B, ASNS, ASPM, ATAD2, ATAD3A, ATAD5, ATIC, AUNIP, AURKA, AURKB, BARD1, BAZ1B, BCCIP, BCL2L12, BCS1L, BEND3, BIRC5, BLM, BOLA3, BORA, BRCA1, BRCA2, BRI3BP, BRIP1, BUB1, BUB1B, BUB3, BZW2, C1QBP, C1orf35, C21orf58, C4orf46, C5orf34, CACYBP, CALM2, CBX3, CBX8, CCDC138, CCDC150, CCDC18, CCDC34, CCNA2, CCNB1, CCNB2, CCNF, CCT2, CCT4, CCT6A, CCT7, CCT8, CDC123, CDC20, CDC25A, CDC25C, CDC45, CDC6, CDC7, CDCA2, CDCA3, CDCA5, CDCA7, CDCA7L, CDCA8, CDK1, CDK2, CDK8, CDKN3, CDT1, CENPA, CENPE, CENPF, CENPH, CENPI, CENPK, CENPL, CENPM, CENPN, CENPO, CENPQ, CENPS, CENPS-CORT, CENPU, CENPW, CEP152, CEP295, CEP55, CEP78, CHAC2, CHAF1B, CHAMP1, CHCHD3, CHD1L, CHEK1, CHEK2, CHTF18, CIAO1, CIAO2A, CIP2A, CIT, CKAP2, CKAP2L, CKAP5, CKS1B, CKS2, CLCN2, CLN6, CLSPN, CNOT11, CNOT9, COA6, COG2, COPZ1, COQ5, COX7A2L, CPAP, CPSF3, CPSF4, CREB3L4, CSE1L, CSTF1, CSTF2, CSTF3, CTPS2, CUL4A, CYB5B, CYCS, DAP3, DARS2, DAZAP1, DBF4, DBF4B, DCLRE1A, DCLRE1B, DDIAS, DEK, DEPDC1, DEPDC1B, DEPDC4, DHFR, DHX9, DIAPH3, DKC1, DLGAP5, DNA2, DNAAF5, DNAJC14, DNAJC9, DNMT1, DOLPP1, DONSON, DSCC1, DSN1, DTL, DTYMK, DYNC2I2, E2F1, E2F2, E2F3, E2F7, E2F8, ECT2, EED, EEF1E1, EFCAB11, EHMT2, EIF2AK1, EIF3B, EIPR1, ELAVL1, EME1, ENTR1, ERCC6L, ESCO2, ETV4, EXO1, EXOSC2, EXOSC8, EZH2, FAM111B, FANCA, FANCB, FANCC, FANCD2, FANCF, FANCG, FANCI, FANCL, FARSB, FASTKD1, FASTKD3, FASTKD4, FBXO5, FEN1, FH, FIGNL1, FIRRM, FLVCR1, FOXM1, FSAF1, FUS, GART, GAS2L3, GATC, GEMIN6, GEN1, GGCT, GINS1, GINS2, GINS4, GLE1, GMNN, GPATCH11, GPATCH4, GPR180, GRTP1, GSTCD, GTF2F2, GTF3A, GTSE1, H2AC12, H2AX, H2AZ1, H2AZ2, H3C11, H4C3, HACD3, HASPIN, HAT1, HAUS8, HBS1L, HDAC2, HDGF, HELLS, HJURP, HMBS, HMGB1, HMGB2, HMGN2, HMMR, HNRNPA1, HNRNPA2B1, HNRNPAB, HNRNPC, HNRNPD, HNRNPF, HNRNPK, HNRNPL, HNRNPM, HNRNPR, HNRNPU, HOXA10, HROB, HSPA14, HSPD1, HSPE1, HYLS1, IARS1, IDH1, IFT88, ILF2, ILF3, ILKAP, IMMT, IMP4, INCENP, INIP, INTS7, IPO5, IQGAP3, ISG20L2, ITGB3BP, KBTBD6, KBTBD7, KHDRBS1, KIF11, KIF14, KIF15, KIF18A, KIF18B, KIF20A, KIF20B, KIF22, KIF23, KIF24, KIF2C, KIF4A, KIFC1, KNL1, KNSTRN, KNTC1, KPNA2, KPNA3, KPNB1, LBR, LDAH, LIG1, LIN9, LMNB1, LMNB2, LRPPRC, LRR1, LSM4, LSM5, LYAR, LYRM2, MAD2L1, MAGOHB, MAIP1, MASTL, MCCC2, MCM10, MCM2, MCM3, MCM4, MCM6, MCM7, MCM8, MCMBP, MDC1, MELK, MEST, METTL13, METTL21A, MICU2, MIPEP, MIS18A, MIS18BP1, MIX23, MKI67, MMS22L, MND1, MPHOSPH9, MRM2, MRPL16, MRPL19, MRPL30, MRPL35, MRPL44, MRPL48, MRPL50, MRPL57, MRPL9, MRPS16, MRPS2, MRPS31, MRPS9, MRS2, MRTO4, MSH2, MSL3B, MTARC1, MTBP, MTFR2, MTHFD1, MTHFD2, MTIF2, MYBL2, MZT1, NABP2, NARS2, NAT10, NCAPD2, NCAPD3, NCAPG, NCAPG2, NCAPH, NCBP1, NDC1, NDC80, NEIL3, NEK2, NEMP1, NIF3L1, NLE1, NOL10, NOLC1, NONO, NOP56, NOP58, NQO2, NSD2, NSL1, NUCLEOLIN, NUDT15, NUF2, NUFIP1, NUP107, NUP155, NUP35, NUP37, NUP43, NUP58, NUP62CL, NUP88, NUSAP1, OBI1, ODF2, OIP5, OLA1, ORC1, ORC2, ORC3, ORC4, ORC5, ORC6, PA2G4, PABIR2, PAICS, PAK1IP1, PANK1, PARP1, PARPBP, PARS2, PASK, PBK, PCID2, PCLAF, PCNA, PDSS1, PFAS, PHB1, PHF6, PIF1, PIMREG, PKMYT1, PLK1, PLK4, PNO1, PNPT1, POC1A, POC5, POLA1, POLA2, POLD1, POLD3, POLE, POLE2, POLE3, POLQ, POLR1B, POLR2D, POLR3K, POMP, POP1, POP7, POU2F1, PPAT, PPIH, PPIL1, PPM1G, PRC1, PRDX3, PRIM1, PRIM2, PRMT3, PROSER1, PRPF19, PRPF4, PRPS2, PRR11, PSMC3IP, PSMD1, PSMD14, PSPC1, PSRC1, PTBP1, PTCD3, PTGES3, PTMA, PTTG1, PUS1, PYCR1, QSOX2, RACGAP1, RAD18, RAD51, RAD51AP1, RAD54B, RAD54L, RAE1, RANBP1, RBL1, RBM14, RBMX, RCC1, RCC2, RCCD1, RECQL4, REXO5, RFC2, RFC3, RFC4, RFC5, RFWD3, RFXAP, RMI1, RMI2, RNASEH2B, RNF6, RPA3, RPIA, RRM2, RTN4IP1, RUMY1, RUMY2, RUMY3, RUMY4, SAAL1, SAP18, SAPCD2, SART3, SASS6, SDHB, SEPHS1, SET, SFXN4, SGO1, SGO2, SHCBP1, SIGMAR1, SKA1, SKP2, SLBP, SLC19A1, SLC25A13, SLC25A15, SLC25A33, SLC30A6, SMC1A, SMC2, SMC3, SMC4, SNRNP25, SNRNP40, SNRNP48, SNRPA, SNRPA1, SNRPC, SNRPD1, SNRPE, SNRPG, SPAG5, SPC24, SPC25, SPDL1, SRBD1, SRP9, SRPK1, SRRT, SRSF1, SRSF10, SRSF3, SRSF7, SSB, SSRP1, STARD7, STIL, SUGT1, SUPT20H, SURF6, SUV39H1, SUV39H2, SUZ12, TACC3, TAF1A, TAF4, TAF5, TARDBP, TBC1D31, TCF19, TCOF1, TEDC1, TEDC2, TEFM, TEX10, TEX30, TFAM, TFAP4, TFDP1, TFRC, TGDS, THAP10, THAP12, THOP1, TICRR, TIGD4, TIMCC, TIMELESS, TIMM8A, TIPIN, TKFC, TMEM126B, TMEM14B, TMEM201, TMEM209, TMEM216, TMEM223, TMEM38B, TMEM97, TMPO, TMTC4, TOMM34, TOMM40, TONSL, TOP2A, TPRKB, TPX2, TRAIP, TRAP1, TRIP13, TRMT11, TROAP, TRUB1, TSN, TTF2, TTK, TUBGCP3, TWNK, TYMS, UBE2C, UBE2S, UBE2T, UCHL5, UGT8, UHRF1, URB2, USP1, USP39, UTP14A, UTP6, VBP1, VRK1, WDHD1, WDR12, WDR5, WDR62, WDR76, WRAP53, XPO1, XPO4, XPOT, XRCC2, XRCC5, YEATS4, ZBTB12, ZC3H15, ZDHHC20, ZGRF1, ZMYND19, ZNF367, ZNF480, ZNF511, ZNF695, ZWILCH, ZWINT
Column: 12885_2024_13257_MOESM12_ESM.xlsx-Sheet1-Unnamed_2

Genes (198): ACTL6A, ANLN, ASF1B, ASPM, ATAD2, ATAD5, AUNIP, AURKB, BIRC5, BOLA3, BRCA1, BRIP1, BUB1B, C4orf46, CBX3, CCNA2, CCNB1, CCNB2, CCNF, CDC20, CDC45, CDC6, CDC7, CDCA3, CDCA5, CDK1, CDK2, CDKN3, CDT1, CENPA, CENPE, CENPF, CENPH, CENPI, CENPK, CENPL, CENPM, CENPN, CENPQ, CENPW, CEP152, CEP55, CHAF1B, CHEK1, CIP2A, CIT, CKAP2L, CKS1B, CKS2, CLSPN, DBF4B, DDIAS, DEK, DEPDC1, DEPDC1B, DEPDC4, DHFR, DLGAP5, DNMT1, DTL, E2F7, ELAVL1, EME1, ERCC6L, EXO1, FBXO5, FEN1, FIGNL1, FOXM1, GINS1, GINS2, GMNN, GTSE1, H2AX, H2AZ1, HAT1, HAUS8, HELLS, HMGB2, HMGN2, HMMR, HNRNPC, HROB, KHDRBS1, KIF11, KIF14, KIF18A, KIF18B, KIF20A, KIF22, KIF23, KIF2C, KIF4A, KNSTRN, KNTC1, KPNA2, LMNB1, LRR1, LSM5, MAD2L1, MCM10, MCM2, MCM4, MCM6, MCM7, MELK, MMS22L, MND1, MTBP, MTFR2, MTHFD1, NCAPD2, NCAPG, NCAPH, NDC80, NEIL3, NEK2, NEMP1, NSL1, NUF2, NUP107, NUP37, NUSAP1, OIP5, ORC1, ORC6, PAICS, PARPBP, PBK, PCLAF, PCNA, PIMREG, PKMYT1, PLK1, PLK4, POLA2, POLE2, POLE3, POLQ, PRC1, PRIM1, PRIM2, PRR11, PSMC3IP, PSRC1, PTGES3, PTTG1, RACGAP1, RAD51, RAD51AP1, RAD54B, RANBP1, RBL1, RFC2, RFC4, RFC5, RFWD3, RMI1, RMI2, RRM2, RUMY1, RUMY2, SASS6, SET, SGO2, SHCBP1, SMC2, SMC4, SNRPG, SPAG5, SPC24, SPC25, SPDL1, SRSF1, TCF19, TCOF1, TEDC2, TFAP4, TICRR, TIMELESS, TIPIN, TOP2A, TPRKB, TPX2, TRIP13, TROAP, TTK, TYMS, UBE2C, UBE2S, UBE2T, UHRF1, VBP1, VRK1, WDHD1, WDR76, XRCC2, ZNF367
Column: 12885_2024_13257_MOESM12_ESM.xlsx-Sheet1-The_intersection_of_204_SKA1_2_3_co-expressed_genes

Paper: PMC11607974
